Paper: PMC6699286
Gene lists read by software from the paper's tables and supplementary files (Rummagene). Names were converted to human gene symbols, whatever the organism studied; row order is not kept.

Column: 6835176.f1.xlsx-Table_S6-trans-acting_pairs-mRNA
Caption: Supplementary Table S1. Summary of RNA-seq data and reads mapped to the human reference genome. Supplementary Table S2. List of lncRNAs identified during the OSF progression to OSCC. Supplementary Table S3. List of differentially expressed lncRNAs during the OSF progression to OSCC. Supplementary Table S4. List of differentially expressed lncRNAs among three stages of OSF progression. Supplementary Table S5. List of cis-acting lncRNAs during the OSF progression to OSCC. Supplementary Table S6. List of tans-acting lncRNAs during the OSF progression to OSCC. Supplementary Table S7. Primers used in the qPCR analysis  Click here for additional data file
Genes (1217): ABCA8 ABCC11 ABRA ACAP2 ACOT11 ACOXL ACSF2 ACSS2 ACTG2 ACTN1 ACTN2 ACVR1C ADAM20 ADAMTS12 ADAMTS14 ADAMTS2 ADAMTS20 ADCK5 ADGRG2 ADH1B ADIPOQ AFF3 AFG2A AGFG2 AGR2 AGR3 AGTR1 AHCYL2 AHNAK AK5 AKAP6 ALDH1A1 ALDH1L1 ALOX15B ALX1 AMIGO2 AMOT AMTN AMY1A AMY1C AMZ1 ANG ANKRD2 ANKRD22 ANKRD23 ANKRD28 ANKRD30BL ANKRD36C ANKRD39 ANKRD44 ANKRD45 ANXA8 ANXA8L1 AQP4 AQP5 AQP9 AR ARAP2 ARFGEF3 ARG1 ARHGAP15 ARHGAP6 ARHGDIB ARHGEF38 ARL14 ARL15 ARMC3 ARMC9 ARMCX4 ARTN ASAP1 ASB11 ASB15 ASIC1 ASIC5 ASPA ASRGL1 ASTN1 ATF7IP2 ATG5 ATP11B ATP1A2 ATP6V1B1 ATRNL1 AZGP1 B3GALT1 B3GALT5 B3GNT6 BBS5 BCAS1 BEND7 BEST1 BEST3 BHLHA15 BICD1 BICDL2 BICRA BIN2 BIRC6 BMP2K BNC1 BNIP3L BOC BOLL BPIFA1 BPIFA2 BPIFB1 BPIFB2 BPIFB6 BRINP3 BTBD7 BTG2 BTNL3 C10orf71 C1QTNF8 C21orf91 C2orf66 C6orf58 C7orf57 C9orf152 C9orf78 CA10 CACNA1C CACNA1S CACNG1 CADM1 CADM3 CALB1 CALB2 CALHM5 CALML6 CAMK4 CAPN9 CASP14 CASQ1 CATSPERT CCAR1 CCDC110 CCDC172 CCDC178 CCL14 CCL27 CCL7 CCNF CCT6A CD38 CD5L CD79A CD8A CD8B CD96 CDH10 CDH12 CDH13 CDH4 CDH8 CDK18 CDKN2A CDO1 CEACAM21 CECR2 CELSR3 CES1 CFAP251 CFAP54 CFAP61 CFAP91 CFD CFL2 CFLAR CGB1 CGB8 CGNL1 CGREF1 CHAD CHCHD2 CHDH CHGB CHIT1 CHODL CHPT1 CHRM1 CHRM2 CHRM3 CHST11 CHST4 CHST9 CIBAR2 CIDEC CIMAP3 CKM CLDN1 CLDN10 CLDN22 CLDN3 CLEC2A CLGN CLN5 CMYA5 CNTN1 CNTN3 CNTN4 CNTNAP2 COL24A1 COL28A1 COL3A1 COL5A1 COL5A2 COMMD6 CPA6 CPE CR2 CRABP1 CRACDL CRACR2B CRCT1 CREB3L1 CREB3L4 CRISP2 CRISP3 CRNN CROCC CSMD2 CSN3 CSRP3 CST1 CST6 CTHRC1 CTNNA3 CTNND2 CTSV CXCL5 CXCL6 CXXC4 CYFIP2 CYP19A1 CYRIB CYTH2 CYTIP DAB2 DACH2 DACT2 DBX2 DCBLD1 DCBLD2 DCC DCTN2 DDX24 DDX6 DDX60L DEFB1 DEFB107B DEFB4B DENND11 DENND2B DEPP1 DERL3 DGAT2 DHFR DHRS4L2 DHRS7C DHRSX DHX57 DKK1 DLC1 DLGAP1 DLK1 DMBT1 DNAH14 DNAJB9 DNAJC22 DOCK10 DOCK2 DPP10 DPY19L3 DRAM1 DSC1 DSG1 DTNA DUOX1 DUSP26 DYNAP DYRK1A EDA EDN3 EEF1A2 EFNA5 EFNB3 EGF EGFR EIF1AY EIF4B EIF5AL1 ELAPOR1 ELL2 ELOVL7 EMCN EML5 EMP1 ENDOU ENHO ENPP5 ENTPD8 EPCAM EPHA5 EPHA6 EPHX2 EPN3 EPSTI1 EPYC ERAP2 ERBB4 ERC2 ERCC1 ERN2 ESRRG ETNK2 ETV1 EXOC2 EYA1 FABP3 FABP7 FAM110C FAM135A FAM168A FAM177B FAM241A FAM25C FAM25G FAM3B FAM3C FAM3D FARS2 FBLN5 FBN2 FBXL3 FBXW7 FCAR FCGR2A FCGR3A FCRL5 FCRLB FDCSP FER1L6 FGD6 FGF10 FGF12 FGF14 FGFR1OP2 FHL1 FIGNL1 FIMP1 FITM1 FKBP11 FKBP5 FLG FLG2 FLRT2 FLT3 FMNL3 FMO3 FN1 FNDC3B FOLR1 FOSB FOXA1 FOXA3 FOXM1 FOXO3 FRAS1 FRG2 FRMD5 FRMD6 FRMPD4 FRYL FTH1 FUT8 FYB1 FYB2 FYN G0S2 G3BP2 GABRB1 GABRG3 GAL3ST2 GALNT12 GALNT13 GALNT4 GAPDH GARIN4 GAS6 GAST GBP5 GBP7 GDA GFPT2 GJA1 GJB1 GJC2 GLCCI1 GLRA2 GLYATL1 GLYR1 GM2A GNA12 GNMT GOLGA8M GOLM1 GOPC GP2 GP6 GPALPP1 GPBP1L1 GPC6 GPD1 GPM6A GPR15 GPR171 GPR176 GPR50 GPRIN3 GRAP2 GRB14 GREB1 GREM1 GRIA2 GRID2 GRIK3 GRM4 GRM7 GRP GSDMA GSK3B GSTA1 GSTA3 GSTA4 GUCY1B1 H1-0 HAL HAPSTR1 HBA1 HBA2 HBB HBEGF HCAR1 HDAC9 HDIP1 HECTD4 HEMGN HEPACAM2 HERC3 HERPUD1 HES2 HHATL HIF1A HIF3A HLA-B HLA-DRB1 HLA-DRB5 HMGB1 HMGCLL1 HMGCS2 HNRNPR HOGA1 HOXC6 HOXC9 HPSE2 HRNR HSD17B3 HSPB6 HSPB7 HTN1 HTR2C ICA1 IDO1 IFFO2 IFI44 IFI44L IFI6 IFIH1 IFIT3 IFIT5 IFNG IFNL1 IGF2BP2 IGFL2 IGFL3 IGLL1 IGLL5 IGSF10 IGSF22 IGSF5 IKBIP IKZF1 IKZF3 IL11 IL17F IL23A IL2RG IL32 IL36B IL37 IL5RA INA INPP4B INSYN2B INTS13 INTS6 IP6K3 IREB2 IRF4 ITFG1 ITFG2 ITGA2 ITGA6 ITGAV ITGAX ITGB6 ITLN1 ITPRID1 JAK3 JAKMIP1 JARID2 KANK4 KCNA3 KCNA7 KCND2 KCNH5 KCNIP1 KCNIP4 KCNK5 KDM5A KDM5D KIAA0319 KIF13A KIF20A KIF3C KIF5C KIRREL3 KLF15 KLHL41 KLRF2 KPLCE KPRP KRT1 KRT13 KRT14 KRT16 KRT3 KRT31 KRT33B KRT34 KRT37 KRT4 KRT5 KRT6A KRT6B KRT6C KRT7 KRT76 KRT79 KRT84 KRT9 KRTAP3-2 KRTAP5-2 KRTAP5-4 LACRT LAMA2 LAMA3 LAMB1 LAMB4 LANCL2 LAX1 LCE1A LCE1B LCE1C LCE1D LCE1E LCE1F LCE2A LCE2B LCE2C LCE2D LCE3D LCE3E LCE5A LCE6A LCN1 LDB2 LDB3 LDLR LDLRAD1 LHFPL4 LHFPL7 LIPK LIPM LMOD1 LMOD2 LMOD3 LOXHD1 LPAR3 LPO LPP LPXN LRFN2 LRP1B LRRC26 LRRC31 LRRC38 LRRC3B LRRC69 LRRC8D LRRFIP2 LRRIQ4 LRRN4CL LRRTM3 LTAP1 LTBP2 LTF LYPD5 LYPD8 LYVE1 LYZ LZIC M1AP MAGEA4 MAGI2 MAL2 MALL MALRD1 MAML2 MAOB MAP2 MAPDA MAPK4 MB MBLAC2 MCRIP1 MDGA2 MEF2A MEGF10 MEI1 METTL24 MFSD6L MGAT2 MIA3 MIOS MIXL1 MLLT11 MLPH MMP1 MMP11 MMP13 MMP14 MMP8 MPO MRGPRX3 MRPL13 MRPS17 MS4A8 MT-CYB MT-ND2 MT-ND3 MT1A MT1M MT2A MT4 MTAP MTDH MTNR1A MTNR1B MTUS2 MUC16 MUC19 MUC22 MUC5B MUC7 MX2 MYCBP2 MYF5 MYF6 MYH6 MYH7 MYL11 MYL12B MYL2 MYL3 MYLIP MYLK3 MYLK4 MYO10 MYO5C MYOCD MYOM1 MYOT MYOZ1 MYOZ2 MYPN MYRIP MYT1 MZB1 N4BP1 NACC1 NAGS NBEA NBPF10 NBPF14 NCAM2 NCKAP5 NCMAP NCOR1 NDUFB3 NEB NEDD9 NELL2 NEXMIF NEXN NFIA NHSL1 NIF3L1 NIPSNAP2 NKIRAS1 NKX2-6 NKX3-1 NLGN1 NLGN4Y NLRP10 NLRP14 NME5 NMI NMT1 NOL4 NPPC NPR2 NPTX1 NPY1R NR4A1 NSMCE2 NTF4 NTNG1 NTRK3 NUAK1 NUGGC NUP107 NUPR2 NVL NWD1 NWD2 NXPE2 NXPE4 NXPH1 NXPH4 NYAP2 OAS1 OCA2 OCIAD2 ODAM OPRPN OR2L5 OSR2 OTOGL OTULIN P2RY1 P2RY10 P2RY8 P3H1 P4HA1 PABPC1L2A PABPC1L2B PADI3 PAG1 PAICS PAK5 PANX3 PAPSS2 PARD3 PAX1 PAX3 PAX8 PBOV1 PBX3 PCDH10 PCDH9 PCDHAC2 PCP4 PDE3A PDE4D PDE4DIP PDE6A PDE7A PDE8B PDGFD PDK4 PDPN PDSS2 PELI1 PER2 PF4 PFKFB1 PFKFB4 PGCKA1 PHF14 PIGR PIK3CG PIM2 PIP PITHD1 PITX2 PKP1 PLA2G2A PLAC1 PLBD2 PLCB4 PLCXD3 PLEKHA5 PLEKHB1 PLEKHS1 PLIN1 PLK1 PLN PLPP3 PLPP4 PLPPR1 PLXDC1 PLXDC2 PMFBP1 PNKP PNMA8A PNOC PNP PNPLA1 POC1B-GALNT4 PODXL2 POLG2 POMT2 POSTN POU2AF1 PPEF1 PPFIA2 PPFIBP1 PPM1H PPP1R1A PPP1R1B PPP1R3A PPP1R9A PPP2R2A PPP2R3B PPP2R5E PRB1 PRB2 PRB3 PREP PRH1 PRH2 PRIM2 PROK2 PROM1 PRR15 PRR15L PRR27 PRRX1 PRSS23 PRSS50 PSENEN PSG3 PSG4 PSG8 PSKH2 PSMB3 PSMB4 PSORS1C2 PSPH PTF1A PTN PTP4A2 PTPDC1 PTPN13 PTPN22 PTPRC PTPRCAP PTPRD PTPRQ PUS7L PYGM PYHIN1 PZP R3HDM2 RAB1B RAD51AP1 RAI2 RALYL RANBP3 RANBP3L RAP1A RARRES2 RASD1 RASEF RASGEF1B RBBP8 RBM24 RBMY1J RBP4 RCAN2 RCAN3 RCC1 REG4 RELL2 RFX8 RGS21 RNASE4 RND3 RNF183 ROBO1 ROR2 RORC RP1 RPL15 RPRM RPS24 RPS29 RPSA2 RPTN RSAD2 RTN2 RTP3 RYR1 S100A1 S100A13 SACK1A SALL4 SAMD4A SAMD5 SAMD9L SAXO1 SBNO1 SCAMP5 SCEL SCGB1D2 SCGB2A1 SCGB2A2 SCGB3A1 SCN1A SCN4A SCN5A SDK2 SEC11C SEC61G SEL1L SELPLG SEMA3E SERHL2 SERPINA12 SERPINB3 SERPINH1 SERPINI2 SERTAD4 SFTA2 SGCA SGCG SGCZ SH3BGR SHC4 SHPK SIAH3 SIM2 SKP2 SLAMF1 SLAMF6 SLC12A2 SLC13A2 SLC13A5 SLC17A9 SLC1A7 SLC22A10 SLC22A23 SLC22A25 SLC24A3 SLC26A2 SLC26A7 SLC27A6 SLC30A8 SLC34A2 SLC35F4 SLC36A2 SLC38A5 SLC39A13 SLC43A2 SLC44A4 SLC4A4 SLC60A1 SLC6A11 SLC6A4 SLC7A8 SLC9A9 SLCO1B3 SLCO5A1 SLCO6A1 SLFN12 SLITRK5 SMAD9 SMARCAD1 SMCO1 SMIM1 SMIM22 SMPD3 SMPDL3B SMPX SMR3B SMTNL2 SORCS1 SOST SOX4 SPAG4 SPATS2L SPC25 SPDEF SPECC1 SPEN SPINK14 SPMAP2 SPRR1B SPRR2A SPRR2B SPRR2D SPRR2E SPRR2F SPRR3 SPSB4 SPTB SRD5A1 SRGAP1 SRGAP2 SRL SRPK1 SRSF11 SSH2 SSR4 SSTR5 ST3GAL6 ST6GAL1 ST6GALNAC1 ST7 ST8SIA2 ST8SIA4 STAC2 STAC3 STAP1 STAT1 STATH STK32A STON2 STPG2 STS SUMF2 SUN3 SVIP SYCP1 SYCP3 SYT7 SYTL5 TAAR1 TAF13 TAF1D TAF2 TAGAP TANK TAS2R14 TBC1D21 TBC1D4 TBX10 TCAP TCEA3 TCEAL2 TCEAL9 TCF12 TCF24 TCF7L1 TCN1 TDRD5 TDRD9 TECRL TENM1 TENM3 TENT5C TEX55 TF TFEC TFF1 TFF2 TFF3 THSD4 THUMPD3 TIMP4 TIPE3 TMC1 TMC3 TMC5 TMCC1 TMEM132C TMEM156 TMEM17 TMEM178A TMEM178B TMEM252 TMEM74 TMEM86A TNFAIP6 TNFRSF17 TNFSF18 TNIP3 TNNC1 TNNI1 TNNT1 TOX3 TP53INP1 TPPP2 TPRG1 TPSAB1 TPTE2 TRAPPC3L TRDN TREM1 TREML4 TREX2 TRIM45 TRIM63 TRPM1 TSHZ3 TSPAN1 TSPAN12 TSPAN8 TSPAN9 TSR2 TTC34 TTC6 TTN TUBB2A TUBB2B TULP3 TXNDC11 TXNDC5 UBE2E3 UBE2L6 UBE2W UBE4B UBP1 UCHL1 UCHL3 UGT1A1 UGT1A10 UGT2B28 UGT2B7 ULK1 UNC45B USP18 USP9Y UTP6 UTY VAT1L VCAN VDR VEGFC VGLL2 VIP VIPR2 VIT VPS26C VSIG10L VSIG2 VSTM2L VSTM5 VTCN1 VWC2 WASHC5 WDFY2 WDR49 WFDC12 WIF1 WNK2 WNK4 WNT2 WNT7A WSCD2 XAF1 XIRP1 XKR9 XKRX XRN2 YEATS2 ZBED1 ZBP1 ZBTB16 ZBTB20 ZBTB44 ZC3H12C ZCCHC7 ZDHHC15 ZDHHC21 ZEB2 ZFP36 ZFP36L1 ZG16B ZNF121 ZNF146 ZNF219 ZNF254 ZNF429 ZNF469 ZNF506 ZNF532 ZNF626 ZNF713 ZNF730 ZNF804B ZNF829 ZNF93 ZP4
